Paper: PMC10249219
Gene lists read by software from the paper's tables and supplementary files (Rummagene). Names were converted to human gene symbols, whatever the organism studied; row order is not kept.

Column: 12967_2023_Article_4238.pdf-7-Target; 12967_2023_Article_4238.nxml--Target
Caption: requires urgent resolution. Intrinsic and acquired drug resistance are major impediments to cancer treatment [**1**]  miRNAs and drug resistance in HCCPTEN and PI3K/AktBTG3/Bcl-xL/p27 axisCLCF1/PI3K/AKT axisSPRED1Cyclin E1FBXW7FOXO3aPAK5eIF4ESIRT1PI3K/AktATG3EZH2EIF5A2HDGFFASLGEVA1AWnt/β-cateninVAMP2USP9XTLR4
Genes (13): ATG3, EIF5A2, EVA1A, EZH2, FASLG, FBXW7, HDGF, PAK5, SIRT1, SPRED1, TLR4, USP9X, VAMP2
